Paper: PMC4517944
Source: Rummagene, which extracts columns of genes from supplementary tables. Genes are given as human symbols even where the study used another organism, and not in the table's order.

Column: v1.xml-Table_2-Gene_Symbol
Genes (15): ATM B2M BAX BBC3 BLM BRCA1 CDC25C CDKN1A DDB2 FANCD2 GADD45G MAPK12 MPG TP53 XRCC2
